Paper: PMC8882029
Gene lists read by software from the paper's tables and supplementary files (Rummagene). Names were converted to human gene symbols, whatever the organism studied; row order is not kept.

Column: ijn-17-799.nxml--Gene_Name
Caption: 12 downregulated proteins (Table 2), and 15 proteins only detected in D-sEV or L-D-sEV (**Table 3**)  List of the Detected or Undetected Proteins in L-D-sEV vs D-sEVARPC1BP4HA2SOD1METCKBRNH1TNXBHNRNPA2B1RPS3PPT1EPHA4PTGES3NPTX1PPM1AEIF2S3B
Genes (15): ARPC1B CKB EIF2S3B EPHA4 HNRNPA2B1 MET NPTX1 P4HA2 PPM1A PPT1 PTGES3 RNH1 RPS3 SOD1 TNXB
